Source: Rummagene, which extracts columns of genes from supplementary tables. Genes are given as human symbols even where the study used another organism, and not in the table's order.

Genes (17): PLK4 SEPTIN7 USP5 DDX5 UBB USP13 OTX2 ACTN4 TAB3 EPN2 USP2 UBA52 EPS15 ACTN2 UBC MIB1 PSMD1
Column: pone.0093394.pdf-0-Unnamed_8

Genes (21): ANKRD52 PLK4 OTX2 CAB39L USP2 MIB1 ACTN4 UBB UBA52 FAM76B USP13 EPN2 TAB3 EPS15 DDX5 ACTN2 IDE USP5 PSMD1 SEPTIN7 UBC
Column: pone.0093394.pdf-1-Unnamed_8

Paper: PMC3979679
